Paper: PMC7403635
Gene lists read by software from the paper's tables and supplementary files (Rummagene). Names were converted to human gene symbols, whatever the organism studied; row order is not kept.

Column: ol-20-03-2280.nxml--Gene_symbol
Caption: corresponding gene symbols and names of the final 10 probe sets are listed in **Table I**  Final 10 candidate genes for distinguishing HSILs from LSILsSTMN3TRPC4APDYRK2AGKKIAA0319LGRPEL1ZFC3H1LYL1ITGB1ARHGAP18
Genes (10): AGK, ARHGAP18, DYRK2, GRPEL1, ITGB1, KIAA0319L, LYL1, STMN3, TRPC4AP, ZFC3H1
